Source: Rummagene, which extracts columns of genes from supplementary tables. Genes are given as human symbols even where the study used another organism, and not in the table's order.

Genes (25): ABL1, MAP2K1, ATM, MTOR, BRAF, MAPK1, PRKACA, MAP2K2, RAF1, AURKB, PDGFRB, LCK, AKT1, PDGFRA, AURKA, CAMK2A, PRKCA, EGFR, PLK1, MAPK3, ATR, RPS6KB1, ALK, ROCK1, MAPK14
Column: 41467_2021_21211_MOESM3_ESM.xlsx-25_Annotated_Kinases-Ensembl_ID; 41467_2021_21211_MOESM3_ESM.xlsx-25_Annotated_Kinases-Gene
Caption: Ref. **1**  Supplementary Data 1

Genes (18): PDGFRB, EGFR, BRAF, ATR, MAP2K2, MAPK1, ALK, PDGFRA, MAPK3, PRKACA, MAP2K1, ROCK1, PLK1, PRKCA, ATM, RAF1, CAMK2A, AURKB
Column: 41467_2021_21211_MOESM3_ESM.xlsx-25_Annotated_Kinases-Kinase
Caption: Ref. **1**  Supplementary Data 1

Paper: PMC7895941
